Paper: PMC10721602 (part 1 of 2)
Gene lists read by software from the paper's tables and supplementary files (Rummagene). Names were converted to human gene symbols, whatever the organism studied; row order is not kept.

Column: 41467_2023_43931_MOESM6_ESM.xlsx-EGFR-DM_AGIA-DM-Gene_symbol; 41467_2023_43931_MOESM6_ESM.xlsx-EGFR-DM_EGF_AGIA-DM-EGF-Gene_symbol; 41467_2023_43931_MOESM6_ESM.xlsx-EGFR-gef-EGF_AGIA-gef-EGF-Gene_symbol
Caption: cells. Red arrowheads indicate the molecular weight of EGFR. b Immunostaining with EGFR-FabID in A4**3**  Supplementary Data 3
Genes (213): ABI1, ABI2, ACTB, ADAM17, ADISSP, ALCAM, ALDH5A1, ALDOA, ALPP, ANXA1, ANXA2, ARPC4, ATP1A1, ATP1B3, ATXN2, B2M, BCAM, BCLAF1, CA2, CALR, CANX, CAP2, CAPZB, CASC3, CAT, CCN1, CCNT1, CCNT2, CCT4, CD109, CD44, CD46, CD9, CDH3, CDH5, CFL1, CKB, CKMT1B, CNDP2, COL2A1, CORO1C, CTNNA1, CTTN, DCBLD2, DDX42, DDX6, DSG2, DSG3, EEF1A1, EFNA5, EFNB1, EFNB2, EGFR, EMP2, ENO1, EPCAM, ERLIN1, F11R, F3, FASN, FGFBP1, FLNA, FUBP1, FUS, GAPDH, GLUD1, GPC1, GXYLT1, H1-4, H1-5, H2AC20, H2BC12, H2BC21, H3-3B, H4C16, HBA2, HLA-A, HLA-B, HLA-C, HMGB1, HNRNPA0, HNRNPA1, HNRNPA2B1, HNRNPA3, HNRNPK, HNRNPU, HSD17B10, HSP90AA1, HSP90AB1, HSP90B1, HSPA1A, HSPA5, HSPA8, HSPD1, ICAM1, IGFBP3, ILF3, INSR, ITGA2, ITGA3, ITGA6, ITGAV, ITGB1, ITGB4, KIF16B, KRT14, KRT18, KRT2, KRT5, KRT6B, KRT8, LAMA3, LAMB3, LAMC2, LASP1, LDHA, LRP1, LRPAP1, LY6D, MAP4, MAPT, MCCC1, MDH2, MICA, MMP1, MYH9, NADSYN1, NDUFV3, NEO1, NONO, NPM1, NSRP1, NUCLEOLIN, P4HB, PAICS, PARP1, PC, PCDH1, PDIA3, PDIA6, PFN1, PGD, PGK1, PHB2, PKM, PLAU, PLXNB2, PM20D2, PPIA, PPIB, PRDX1, PRNP, PTBP1, PTK7, PYGB, QSOX1, RAET1G, RALY, REPS1, RPL10A, RPL13A, RPL18, RPL22, RPL24, RPL27A, RPL28, RPL29, RPL3, RPL37, RPL4, RPL7, RPL8, RPL9, RPS11, RPS13, RPS23, RPS24, RPS29, RPS3A, RPS7, RSL1D1, RTF1, RUVBL1, SAFB, SEPTIN2, SERBP1, SF3B1, SFN, SFPQ, SLC25A6, SLC35B2, SLC3A2, ST14, TACSTD2, TFRC, TGFBI, THBS1, TIPRL, TKT, TOP1, TSPAN15, TUBA1B, TUBB, TUBB4B, TXN, UBA52, UCHL1, UGGT1, VAT1, WDR33, XRCC5, YBX3, YWHAZ

Column: 41467_2023_43931_MOESM6_ESM.xlsx-P_0_05_all_DM-Gene_symbol
Caption: cells. Red arrowheads indicate the molecular weight of EGFR. b Immunostaining with EGFR-FabID in A4**3**  Supplementary Data 3
Genes (70): ACTB, ADAM17, ALDOA, ANXA2, CA2, CANX, CAPZB, CCN1, CCNT1, CDH3, CDH5, CFL1, DCBLD2, DSG3, EEF1A1, EGFR, ENO1, EPCAM, F11R, FLNA, GPC1, H1-4, H1-5, H2AC20, H2BC12, H2BC21, H3-3B, H4C16, HLA-B, HLA-C, HNRNPA0, HNRNPA1, HNRNPA2B1, HSP90AA1, HSP90AB1, HSP90B1, HSPA1A, HSPD1, IGFBP3, INSR, ITGA6, KRT14, KRT2, LAMB3, LDHA, MAP4, MICA, MMP1, MYH9, NEO1, PCDH1, PDIA3, PFN1, PGD, PKM, PLXNB2, PPIB, PRDX1, PRNP, PTK7, PYGB, RPL13A, RPL28, RPL7, RUVBL1, SERBP1, ST14, TUBA1B, UBA52, YWHAZ

Column: 41467_2023_43931_MOESM6_ESM.xlsx-P_0_05_membrane_DM-Gene_symbol
Caption: cells. Red arrowheads indicate the molecular weight of EGFR. b Immunostaining with EGFR-FabID in A4**3**  Supplementary Data 3
Genes (30): ADAM17, ANXA2, CA2, CANX, CDH3, CDH5, CFL1, DCBLD2, DSG3, EEF1A1, EGFR, ENO1, EPCAM, F11R, GPC1, HLA-B, HLA-C, HSP90AA1, HSP90AB1, INSR, ITGA6, LAMB3, MICA, NEO1, PCDH1, PLXNB2, PPIB, PTK7, RUVBL1, ST14

Column: 41467_2023_43931_MOESM6_ESM.xlsx-P_0_05_all_DM_EGF-Gene_symbol
Caption: cells. Red arrowheads indicate the molecular weight of EGFR. b Immunostaining with EGFR-FabID in A4**3**  Supplementary Data 3
Genes (65): ACTB, ADAM17, ALDOA, ALPP, ANXA2, CA2, CANX, CCN1, CDH3, CDH5, CKMT1B, DCBLD2, DSG2, DSG3, EFNB1, EGFR, ENO1, EPCAM, GAPDH, GPC1, H1-4, H1-5, H2AC20, H2BC12, H2BC21, H3-3B, H4C16, HLA-C, HNRNPA0, HNRNPA1, HNRNPA2B1, HSP90AA1, HSP90AB1, HSP90B1, HSPA1A, HSPA8, ICAM1, IGFBP3, ILF3, INSR, ITGA6, KRT2, KRT5, KRT6B, LAMA3, LDHA, MAP4, MAPT, MDH2, MICA, MMP1, PARP1, PDIA3, PGD, PLXNB2, PRDX1, PRNP, PTK7, PYGB, RPL24, SERBP1, ST14, TACSTD2, UBA52, YWHAZ

Column: 41467_2023_43931_MOESM6_ESM.xlsx-P_0_05_membrane_DM_EGF-Gene_symbol
Caption: cells. Red arrowheads indicate the molecular weight of EGFR. b Immunostaining with EGFR-FabID in A4**3**  Supplementary Data 3
Genes (31): ADAM17, ALPP, ANXA2, CA2, CANX, CDH3, CDH5, CKMT1B, DCBLD2, DSG2, DSG3, EFNB1, EGFR, ENO1, EPCAM, GAPDH, GPC1, HLA-C, HSP90AA1, HSP90AB1, HSPA8, ICAM1, INSR, ITGA6, LAMA3, MAPT, MICA, PLXNB2, PTK7, ST14, TACSTD2

Column: 41467_2023_43931_MOESM6_ESM.xlsx-P_0_05_all_Gef_EGF-Gene_symbol
Caption: cells. Red arrowheads indicate the molecular weight of EGFR. b Immunostaining with EGFR-FabID in A4**3**  Supplementary Data 3
Genes (64): ACTB, ADAM17, ALDOA, CA2, CCN1, CD44, CDH3, CDH5, CKMT1B, DCBLD2, DSG2, DSG3, EEF1A1, EGFR, ENO1, EPCAM, FASN, GAPDH, GPC1, H1-4, H1-5, H2AC20, H2BC12, H2BC21, H3-3B, H4C16, HLA-A, HLA-B, HLA-C, HNRNPA0, HNRNPA1, HSP90AA1, HSP90AB1, HSP90B1, HSPA1A, HSPA8, ICAM1, IGFBP3, ILF3, INSR, ITGA6, KRT2, MICA, MMP1, MYH9, NEO1, PARP1, PDIA3, PGD, PKM, PLXNB2, PRDX1, PRNP, PTK7, RUVBL1, SERBP1, SLC3A2, ST14, TACSTD2, TGFBI, THBS1, TKT, TUBA1B, WDR33

Column: 41467_2023_43931_MOESM6_ESM.xlsx-P_0_05_membrane_Gef_EGF-Gene_symbol
Caption: cells. Red arrowheads indicate the molecular weight of EGFR. b Immunostaining with EGFR-FabID in A4**3**  Supplementary Data 3
Genes (33): ADAM17, CA2, CD44, CDH3, CDH5, CKMT1B, DCBLD2, DSG2, DSG3, EEF1A1, EGFR, ENO1, EPCAM, GAPDH, GPC1, HLA-A, HLA-B, HLA-C, HSP90AA1, HSP90AB1, HSPA8, ICAM1, INSR, ITGA6, MICA, NEO1, PLXNB2, PTK7, RUVBL1, SLC3A2, ST14, TACSTD2, TGFBI

Column: 41467_2023_43931_MOESM4_ESM.xlsx-PeptideGroups_GO_Ratio-Gene_symbol
Caption: EGFR-overexpressing Expi293F cells (Fig. 3a). Further, when AGIA-FabID was used as a negative control, **1**  Supplementary Data 1
Genes (252): ACLY, ACTB, ACTN1, ALDOA, ALYREF, ARCN1, ARHGDIA, ATIC, ATP5F1B, ATP5PB, ATXN2, BCLAF1, BLNK, CA2, CALR, CANX, CAPZB, CCN1, CCT2, CCT3, CCT4, CCT5, CCT6A, CCT7, CCT8, CD44, CDH2, CDH3, CFL1, CKB, CSDE1, CTPS1, CTTN, DDX39B, DDX42, DDX46, DDX5, DNM2, DSC2, DSG2, EEF1A1, EEF1D, EEF1G, EEF2, EGFR, EIF3I, EIF4A1, EIF5AL1, ENO1, EPRS1, EZR, FASN, FKBP4, FLNA, FUS, GANAB, GAPDH, GART, GDI1, GLRX3, GLUD1, GPI, H1-2, H1-4, H2AC20, H2AC25, H2AX, H2BC21, H2BC5, H2BC9, H3-3B, H4C16, HDGFL2, HMGB1, HNRNPA1, HNRNPA2B1, HNRNPA3, HNRNPAB, HNRNPC, HNRNPD, HNRNPDL, HNRNPF, HNRNPH1, HNRNPH3, HNRNPK, HNRNPL, HNRNPM, HNRNPR, HNRNPU, HSP90AA1, HSP90AB1, HSP90B1, HSPA1A, HSPA4, HSPA5, HSPA8, HSPA9, HSPD1, HSPE1, HUWE1, IGF2BP1, IGF2BP2, ILF3, IMPDH2, INSR, ITGA6, KHDRBS1, KIF16B, KRT18, LDHA, LDHB, LRPAP1, MATR3, MCCC1, MDH2, MEPCE, MICA, MYH10, MYH9, MYO1B, NAA10, NDE1, NME1, NOLC1, NONO, NPM1, NSFL1C, NUCLEOLIN, NUFIP2, P4HB, PABPC1, PAICS, PARK7, PARP1, PC, PCDH9, PCMT1, PCOLCE2, PDIA3, PDIA4, PDIA6, PEBP1, PFN1, PGAM1, PGK1, PHB1, PHB2, PKM, PNISR, PPIA, PPIB, PRDX1, PRDX2, PRDX6, PRKCSH, PRPS2, PSMA1, PTBP1, PTGES3, RACK1, RAD23A, RAN, RANGAP1, REPS1, RNPS1, RPA1, RPL10, RPL10A, RPL11, RPL13A, RPL14, RPL18, RPL18A, RPL22, RPL23, RPL24, RPL27A, RPL28, RPL3, RPL37A, RPL4, RPL5, RPL6, RPL7, RPL7A, RPL8, RPL9, RPS11, RPS15A, RPS19, RPS2, RPS21, RPS23, RPS24, RPS29, RPS3, RPS3A, RPS4X, RPS6, RPS9, RSL1D1, RTF1, RUVBL1, SAFB, SEPTIN2, SERBP1, SET, SF3A1, SF3B1, SLC25A5, SLC25A6, SLC39A10, SNRPG, SOD1, SRM, SRSF1, SRSF7, SSBP1, STIP1, SUCLA2, SUMO4, TAF1L, TCOF1, TIPRL, TKT, TMPO, TNFRSF10B, TOPAZ1, TPI1, TPM3, TRIM28, TUBA1B, TUBB, TUBB2B, TUBB4B, TUFM, TXN, UBA1, UBA52, UCHL1, UGGT1, VDAC1, VDAC2, VIM, WWOX, XRCC5, XRCC6, YBX3, YTHDC2, YWHAE, YWHAZ, ZRANB2

Column: 41467_2023_43931_MOESM4_ESM.xlsx-P_0_05_all-Gene_symbol
Caption: EGFR-overexpressing Expi293F cells (Fig. 3a). Further, when AGIA-FabID was used as a negative control, **1**  Supplementary Data 1
Genes (72): ACTB, CANX, CCT5, CD44, CDH2, CDH3, CKB, DSC2, DSG2, EEF1A1, EEF2, EGFR, ENO1, EPRS1, EZR, GAPDH, GART, H1-4, H2BC21, H2BC5, H2BC9, HNRNPA1, HNRNPA2B1, HNRNPA3, HNRNPC, HNRNPD, HNRNPU, HSP90AA1, HSP90AB1, HSPA1A, HSPA8, HSPD1, IMPDH2, INSR, KRT18, LDHB, MDH2, MICA, NDE1, NME1, NOLC1, NPM1, NUCLEOLIN, PARP1, PCDH9, PHB2, PKM, PPIA, PRDX1, PSMA1, RAD23A, RAN, RNPS1, RPL11, RPL18A, RPL27A, RPL28, RPL3, RPS4X, SF3A1, SF3B1, SLC25A5, SLC39A10, TCOF1, TNFRSF10B, TRIM28, TUBA1B, TXN, UBA52, VDAC1, YWHAZ, ZRANB2

Column: 41467_2023_43931_MOESM4_ESM.xlsx-P_0_05_membrane-Gene_symbol
Caption: EGFR-overexpressing Expi293F cells (Fig. 3a). Further, when AGIA-FabID was used as a negative control, **1**  Supplementary Data 1
Genes (22): CANX, CD44, CDH2, CDH3, DSC2, DSG2, EEF1A1, EGFR, ENO1, EPRS1, EZR, GAPDH, HSP90AA1, HSP90AB1, HSPA8, INSR, MICA, PCDH9, PHB2, SLC25A5, SLC39A10, VDAC1

Column: 41467_2023_43931_MOESM13_ESM.xlsx-Fig6-A431; 41467_2023_43931_MOESM13_ESM.xlsx-Fig6-NCI-H226
Caption: experiment was independently repeated twice, with similar results. Source data are provided as a **Source Data**  Source Data
Genes (20): ADAM17, ANXA2, CA2, CD44, DCBLD2, DSG2, EEF1A1, EFNB1, EGFR, ENO1, GAPDH, GPC1, HLA-A, ICAM1, INSR, ITGA6, MICA, PLXNB2, PTK7, SLC3A2

Column: 41467_2023_43931_MOESM13_ESM.xlsx-Supplementary_Fig8-Unnamed_4
Caption: experiment was independently repeated twice, with similar results. Source data are provided as a **Source Data**  Source Data
Genes (23): ALPP, CANX, CDH3, CDH5, CFL1, CKMT1B, DSG3, EPCAM, F11R, HLA-B, HSP90AA1, HSP90AB1, HSPA8, LAMA3, LAMB3, MAPT, NEO1, PCDH1, PPIB, RUVBL1, ST14, TACSTD2, TGFBI

Column: 41467_2023_43931_MOESM13_ESM.xlsx-Supplementary_Fig8-Unnamed_15
Caption: experiment was independently repeated twice, with similar results. Source data are provided as a **Source Data**  Source Data
Genes (46): ADGRG6, AGRN, ALCAM, ANOS1, ARFGAP2, ATP1B3, ATP5F1A, BCAM, BSG, CD99L2, CDH11, CEMIP, CEMIP2, CLINT1, CLU, COL18A1, DSC3, EFNA5, EPHB6, EZR, FAS, FGFBP1, GABARAP, HLA-C, HSPG2, ITGA3, ITGB1, ITGB4, KHDRBS1, KRT1, L1CAM, LAMA5, LRP1, MELTF, NFASC, OLR1, PODXL, PTPRF, S100A10, SEPTIN2, SLC39A10, SQSTM1, STXBP1, TENM2, TFRC, VASN

Column: 41467_2023_43931_MOESM7_ESM.xlsx-PeptideGroups-Gene_symbol; 41467_2023_43931_MOESM7_ESM.xlsx-EGFR-DM_AGIA-DM-Gene_symbol; 41467_2023_43931_MOESM7_ESM.xlsx-EGFR-DM_EGF_AGIA-DM_EGF-Gene_symbol; 41467_2023_43931_MOESM7_ESM.xlsx-EGFR-Gef_EGF_AGIA-Gef_EGF-Gene_symbol
Caption: The biotinylation sites of the EGFR protein were detectable in adherent A**4**  Supplementary Data 4
Genes (370): ABI1, ACOT7, ACTB, ADAM17, ADGRG6, ADISSP, ADK, AGRN, AHSG, AKR1B1, ALB, ALCAM, ALDH1A3, ALDH5A1, ALDOA, AMZ2, ANOS1, ANXA2, ANXA3, ARFGAP2, ARPC2, ARPC3, ATP1B1, ATP1B3, ATP5F1A, ATP5F1B, ATXN2, B2M, B4GALT4, BCAM, BCLAF1, BLMH, BSG, BTG4, C11orf58, C3, CA2, CALR, CAND1, CANX, CAP2, CAPZB, CASC3, CAT, CBL, CCDC80, CCN1, CCN2, CCNT1, CCNT2, CCT4, CCT5, CCT6A, CCT7, CCT8, CD200, CD44, CD46, CD55, CD58, CD59, CD9, CD99L2, CDC50A, CDH11, CDH2, CDH6, CDK12, CEMIP, CEMIP2, CEP170, CEP350, CFL1, CKB, CKMT1B, CLINT1, CLU, CNDP2, CNN3, COL12A1, COL18A1, COL2A1, COL5A1, CORO1C, COX5B, CRKL, CRTAC1, CSTF2, CTTN, CXADR, DAG1, DCBLD2, DCXR, DDB2, DDX42, DDX46, DDX6, DNM2, DPP4, DPYSL4, DSC3, DSG2, EDIL3, EEF1A1, EEF2, EFNA5, EFNB1, EGFR, EIF2D, EIF2S3, EIF3I, EIF5AL1, ELAVL1, ENO1, EPHA2, EPHB6, EZR, F13A1, F3, FAS, FASN, FBN1, FBN2, FGB, FGFBP1, FHL1, FKBP3, FLNA, FLRT3, FN1, FUBP1, FUS, GABARAP, GAPDH, GCC1, GLUD1, GPC1, H1-5, H2AC20, H2BC21, H2BC5, H3C13, H4C16, HBA2, HDGFL2, HEG1, HINT1, HLA-A, HLA-B, HLA-C, HNRNPA1, HNRNPA2B1, HNRNPDL, HNRNPK, HNRNPL, HNRNPU, HSD17B10, HSP90AA1, HSP90AB1, HSP90B1, HSPA1B, HSPA8, HSPD1, HSPE1, HSPG2, HUWE1, ICAM1, IGF1R, IGFBP2, IGFBP3, ILF3, INSR, ITGA3, ITGA6, ITGAV, ITGB1, ITGB4, KHDRBS1, KHSRP, KRT1, KRT18, KRT19, KRT2, KRT7, KRT8, L1CAM, LAMA5, LAMB2, LARP1, LASP1, LDHA, LDHB, LGALS3BP, LGMN, LMNA, LOC102724023, LOXL2, LRP1, LRPAP1, M6PR, MAP4, MAPK1, MAPT, MATN2, MCCC1, MDH2, MED1, MELTF, MEPCE, MET, METAP2, MICA, MMP1, MMP12, MRPL42, MUC5AC, MYH10, MYH9, NDUFS6, NDUFV3, NECTIN2, NFASC, NME2, NONO, NPM1, NPNT, NSUN2, NT5E, NUFIP2, OLR1, OSBPL11, OSBPL9, PABPC3, PAFAH1B2, PAICS, PARP1, PC, PCNP, PDIA3, PDIA4, PDIA6, PEBP1, PFN1, PGAM4, PGD, PGK1, PHB2, PHF5A, PITHD1, PKM, PLAUR, PLRG1, PLXNB2, PM20D2, PODXL, PPA1, PPIA, PPIB, PPP1R10, PRDX1, PROCR, PRPS2, PRSS23, PSPC1, PTBP1, PTK7, PTPRF, PTPRJ, QSOX1, RAN, RANGAP1, RBBP6, RBM33, RCN1, RECK, REPS1, RPA1, RPL11, RPL13, RPL13A, RPL14, RPL15, RPL19, RPL21, RPL26, RPL27A, RPL28, RPL29, RPL3, RPL31, RPL36A, RPL37, RPL37A, RPL4, RPL7, RPL7A, RPL8, RPL9, RPS11, RPS13, RPS18, RPS19, RPS23, RPS24, RPS27A, RPS29, RPS3A, RPS4X, RPS7, RPS9, RSL1D1, RUVBL1, S100A10, SAA2, SAFB, SEPTIN2, SEPTIN7, SERBP1, SERPINE1, SERPINE2, SERPINH1, SF3B1, SF3B2, SFPQ, SIRPB1, SLC25A6, SLC39A10, SLC3A2, SQSTM1, STIP1, STXBP1, SULF1, TCOF1, TENM2, TENM3, TES, TFRC, THBS1, THRAP3, THSD4, TIPRL, TKT, TLE3, TNXB, TPBG, TRA2A, TRAPPC2B, TUBA1B, TUBB, TUBB4B, TWF1, TXNDC5, U2SURP, UCHL1, UGGT1, UNC5B, UPK1B, UPK3B, VASN, VAT1, VIM, VSIR, WASHC4, WDR48, XRCC5, YARS1, YBX1, YTHDF2, ZNF207, ZYX

Column: 41467_2023_43931_MOESM7_ESM.xlsx-P_0_05_DM_all-Gene_symbol
Caption: The biotinylation sites of the EGFR protein were detectable in adherent A**4**  Supplementary Data 4
Genes (82): ACTB, ADGRG6, ADISSP, ANOS1, ANXA2, ARFGAP2, ARPC2, ATP1B3, BCAM, BSG, C3, CA2, CD99L2, CDH11, CEMIP, CEMIP2, CNN3, CRTAC1, DCBLD2, DSC3, DSG2, EEF1A1, EFNA5, EFNB1, EGFR, EIF2D, EIF2S3, ENO1, EZR, FGB, GABARAP, GAPDH, GPC1, H1-5, H2BC21, H3C13, HNRNPA1, HSPD1, HSPG2, ICAM1, IGFBP3, ILF3, INSR, ITGB1, KHDRBS1, KRT1, KRT18, KRT19, KRT7, KRT8, L1CAM, LRP1, MATN2, MELTF, MICA, MMP1, MYH9, NPM1, NSUN2, OLR1, PGAM4, PGD, PLXNB2, PPA1, PRSS23, PTBP1, PTK7, RPL11, RPS27A, RPS7, S100A10, SEPTIN2, SERPINE2, SLC39A10, SLC3A2, STXBP1, SULF1, THSD4, TNXB, TRAPPC2B, VASN, WASHC4

Column: 41467_2023_43931_MOESM7_ESM.xlsx-P_0_05_DM_membrane-Gene_symbol
Caption: The biotinylation sites of the EGFR protein were detectable in adherent A**4**  Supplementary Data 4
Genes (43): ADGRG6, ANOS1, ANXA2, ARFGAP2, ATP1B3, BCAM, BSG, CA2, CD99L2, CDH11, CEMIP, CEMIP2, DCBLD2, DSC3, DSG2, EEF1A1, EFNA5, EFNB1, EGFR, ENO1, EZR, GABARAP, GAPDH, GPC1, HSPG2, ICAM1, INSR, ITGB1, KHDRBS1, KRT1, L1CAM, LRP1, MELTF, MICA, OLR1, PLXNB2, PTK7, S100A10, SEPTIN2, SLC39A10, SLC3A2, STXBP1, VASN

Column: 41467_2023_43931_MOESM7_ESM.xlsx-P_0_05_EGF_all-Gene_symbol
Caption: The biotinylation sites of the EGFR protein were detectable in adherent A**4**  Supplementary Data 4
Genes (103): ACTB, ADAM17, ADGRG6, ADISSP, ADK, AGRN, ALB, ANXA2, ARPC2, ATP1B3, BSG, CA2, CCDC80, CCN1, CD99L2, CDH11, CEMIP, CLINT1, CLU, COL18A1, COL5A1, CRTAC1, DCBLD2, DDX6, DSC3, DSG2, EEF1A1, EFNA5, EFNB1, EGFR, EIF2S3, ELAVL1, ENO1, EPHB6, F13A1, FGB, FGFBP1, GABARAP, GAPDH, GPC1, H1-5, H2BC21, H2BC5, H3C13, HLA-A, HLA-C, HNRNPA1, HSPA1B, HSPG2, ICAM1, IGFBP3, ILF3, INSR, ITGA3, ITGA6, KHDRBS1, KRT1, KRT18, KRT19, KRT7, KRT8, LAMA5, LRP1, MATN2, MELTF, MICA, MMP1, MUC5AC, MYH10, NFASC, NPNT, NSUN2, PGAM4, PGD, PKM, PLRG1, PPA1, PPIA, PRSS23, PTBP1, PTK7, PTPRF, RPL3, RPS19, RPS27A, RPS7, S100A10, SERPINE1, SERPINE2, SERPINH1, SLC25A6, SLC39A10, SQSTM1, STXBP1, SULF1, TENM2, TFRC, TNXB, TRAPPC2B, TUBA1B, VASN, VIM, WASHC4

Column: 41467_2023_43931_MOESM7_ESM.xlsx-P_0_05_EGF_membrane-Gene_symbol
Caption: The biotinylation sites of the EGFR protein were detectable in adherent A**4**  Supplementary Data 4
Genes (49): ADAM17, ADGRG6, AGRN, ANXA2, ATP1B3, BSG, CA2, CD99L2, CDH11, CEMIP, CLINT1, CLU, COL18A1, DCBLD2, DSC3, DSG2, EEF1A1, EFNA5, EFNB1, EGFR, ENO1, EPHB6, FGFBP1, GABARAP, GAPDH, GPC1, HLA-A, HLA-C, HSPG2, ICAM1, INSR, ITGA3, ITGA6, KHDRBS1, KRT1, LAMA5, LRP1, MELTF, MICA, NFASC, PTK7, PTPRF, S100A10, SLC39A10, SQSTM1, STXBP1, TENM2, TFRC, VASN

Column: 41467_2023_43931_MOESM7_ESM.xlsx-P_0_05_EGF_Gef_all-Gene_symbol
Caption: The biotinylation sites of the EGFR protein were detectable in adherent A**4**  Supplementary Data 4
Genes (67): ACTB, ADISSP, ALB, ALCAM, ANXA2, ARPC2, ATP5F1A, CA2, CCDC80, CD44, CDH11, CEMIP, CLU, DDX6, DSC3, DSG2, EEF1A1, EFNB1, EGFR, EIF2D, EIF2S3, ENO1, EZR, FAS, GABARAP, GAPDH, GPC1, H1-5, H2BC5, H3C13, HLA-A, HSPD1, ILF3, INSR, ITGA3, ITGA6, ITGB1, ITGB4, KHDRBS1, KRT18, KRT19, KRT7, KRT8, LRP1, MICA, MMP1, MYH9, NSUN2, PABPC3, PDIA3, PGD, PGK1, PLRG1, PLXNB2, PODXL, PPA1, PRSS23, PTBP1, PTK7, RPS27A, S100A10, SERPINE1, STXBP1, SULF1, TENM2, THSD4, TUBA1B

Column: 41467_2023_43931_MOESM7_ESM.xlsx-P_0_05_EGF_gef_membrane-Gene_symbol
Caption: The biotinylation sites of the EGFR protein were detectable in adherent A**4**  Supplementary Data 4
Genes (34): ALCAM, ANXA2, ATP5F1A, CA2, CD44, CDH11, CEMIP, CLU, DSC3, DSG2, EEF1A1, EFNB1, EGFR, ENO1, EZR, FAS, GABARAP, GAPDH, GPC1, HLA-A, INSR, ITGA3, ITGA6, ITGB1, ITGB4, KHDRBS1, LRP1, MICA, PLXNB2, PODXL, PTK7, S100A10, STXBP1, TENM2
